Paper: PMC13691389
Source: Rummagene, which extracts columns of genes from supplementary tables. Genes are given as human symbols even where the study used another organism, and not in the table's order.

Column: v1.xml-TABLE_1-No
Genes (17): C6, BBS9, CKLF, C9, C4A, C12orf57, PLAC8, CD82, C5, C2, C3, SUPT20H, POLR3G, C7, NUCLEOLIN, POLR3H, TBL1XR1
